Paper: PMC9745484 (part 12 of 24)
Source: Rummagene, which extracts columns of genes from supplementary tables. Genes are given as human symbols even where the study used another organism, and not in the table's order.

Column: JCSM-13-3106-s001.xlsx-Sheet1-cluster_6
Caption: and DLK1 and inhibitors of cell cycle (CDKN1C) implicating a satellite‐like cell population (Table **S2**)  Table S2. Enrichment of snSeq clusters  Click here for additional data file
Genes (1862): A2M, AARS1, ABAT, ABCA1, ABCA10, ABCA6, ABCA8, ABCA9, ABCG1, ABI3BP, ABLIM2, ABLIM3, ACACA, ACAN, ACAP3, ACMSD, ACOT11, ACOX2, ACSL1, ACSS3, ACTA1, ACTC1, ACTG1, ACTG2, ACTN1, ACTN2, ACTN4, ACVR1B, ACVR2B, ADAM12, ADAM19, ADAM33, ADAMTS1, ADAMTS12, ADAMTS16, ADAMTS17, ADAMTS2, ADAMTS20, ADAMTS5, ADAMTS9, ADAMTSL1, ADAMTSL3, ADCY2, ADD3, ADGRA2, ADGRB3, ADGRG2, ADGRV1, ADH1B, ADH4, ADRA1B, AFAP1L1, AFAP1L2, AFF3, AFMID, AGAP1, AGPAT5, AGTPBP1, AHI1, AHR, AKAP6, AKNA, AKNAD1, AKR1C2, ALCAM, ALDH1A1, ALDH1A3, ALDH1L2, ALDH2, ALDH3A2, ALK, ALPK1, ALPK2, ALPK3, AMPH, ANGPT1, ANGPTL2, ANK3, ANKRD33B, ANKS1A, ANKS1B, ANLN, ANO1, ANO6, ANP32E, ANTXR2, ANXA1, ANXA11, ANXA2, AOX1, AP1S2, APBA2, APBB2, APLF, APOE, AR, ARFGEF3, ARHGAP10, ARHGAP18, ARHGAP24, ARHGAP26, ARHGAP29, ARHGAP39, ARHGAP6, ARHGEF2, ARHGEF3, ARHGEF4, ARHGEF7, ARID5B, ARK2C, ARLN, ARMC9, ARPP21, ASAP3, ASB5, ASIC2, ASPM, ASRGL1, ASS1, ASTN1, ASXL3, ATAD2, ATAD5, ATF5, ATP10A, ATP1A2, ATP1B3, ATP2A1, ATP2B1, ATP5F1B, ATP5F1D, ATP5F1E, ATP5MC2, ATP5MC3, ATP5MG, ATP7A, ATRNL1, ATXN1, B4GALNT3, B4GALNT4, B4GALT1, B4GALT5, BACE1, BACE2, BAG2, BARD1, BBS9, BCAM, BCL11A, BCL11B, BCL2, BCL2L14, BCL7A, BEND7, BEST3, BHMT, BHMT2, BICC1, BICDL1, BIN1, BLCAP, BLM, BMP1, BMP5, BMP7, BMPER, BMPR1B, BNC2, BNIP3, BOC, BRINP1, BRINP3, BRIP1, BTBD3, BTF3, BUB1B, C12orf60, C1R, C1RL, C1S, C1orf21, C1orf54, C21orf58, C3, C3orf70, C6orf89, C7, C8orf34, C8orf76, CA10, CACHD1, CACNA1B, CACNA1C, CACNA1H, CACNA1S, CACNA2D1, CACNA2D3, CACNB1, CACNG4, CADM2, CALD1, CALN1, CALU, CAMK2D, CAP2, CAPN3, CAPN6, CASP4, CASQ2, CAST, CAV3, CAVIN1, CAVIN4, CBFB, CBR4, CCBE1, CCDC141, CCDC186, CCDC192, CCDC3, CCDC7, CCDC77, CCDC80, CCDC85A, CCDC88A, CCDC88C, CCN1, CCND3, CCNYL1, CCPG1, CCSER1, CD109, CD274, CD34, CD36, CDC14B, CDC42EP3, CDC42EP4, CDH11, CDH12, CDH13, CDH15, CDH18, CDH2, CDH20, CDH4, CDH6, CDK14, CDK6, CDKL5, CDKN1C, CEBPD, CECR2, CELF4, CELSR1, CEMIP2, CENATAC, CENPE, CENPF, CENPK, CEP104, CEP135, CEP43, CEP83, CEP85, CEP85L, CERS3, CERS6, CFAP96, CFH, CFI, CFL2, CFLAR, CHL1, CHLSN, CHN1, CHRM3, CHRNA1, CHRNB1, CHRND, CHRNG, CHST11, CHSY3, CHTF18, CIRBP, CIT, CKB, CKM, CLCN5, CLDN11, CLIC2, CLIP1, CLIP2, CLIP4, CLMB, CLMN, CLSTN2, CLTCL1, CMTM8, CMYA5, CNKSR2, CNMD, CNN2, CNRIP1, CNTLN, CNTN1, CNTN4, CNTN5, CNTN6, CNTNAP2, CNTNAP3B, CNTNAP4, CNTNAP5, COBL, COBLL1, COG5, COL11A1, COL11A2, COL12A1, COL13A1, COL14A1, COL15A1, COL16A1, COL19A1, COL1A1, COL1A2, COL21A1, COL23A1, COL24A1, COL25A1, COL2A1, COL3A1, COL4A5, COL5A1, COL5A2, COL5A3, COL6A2, COL6A3, COL6A6, COL8A1, COL9A2, COL9A3, COLEC12, COLGALT2, COQ8A, CORO1C, CORO2B, CORO7, COX4I1, COX6A1, COX7C, COXFA4, CPE, CPEB1, CPED1, CPNE8, CPQ, CPXM2, CPZ, CREB3L1, CRIM1, CRISPLD1, CRPPA, CRYBG3, CRYL1, CSGALNACT1, CSMD1, CSMD2, CSMD3, CSRNP3, CTDSP1, CTDSPL2, CTNNA2, CTSB, CTSC, CUEDC1, CUX1, CUX2, CXADR, CXXC5, CYBRD1, CYP1B1, CYP20A1, CYP27C1, CYP7B1, DAAM2, DAB2, DACH1, DACH2, DAG1, DAP, DARS2, DBN1, DCC, DCHS2, DCLK1, DCLK2, DCN, DDR2, DDX60L, DENND2A, DENND2C, DENND4B, DEPDC1B, DEPTOR, DERA, DES, DEUP1, DGKI, DHRS3, DIAPH2, DIAPH3, DIPK2A, DISC1, DISP1, DIXDC1, DKK2, DLC1, DLG2, DLGAP1, DLGAP2, DLK1, DMD, DMGDH, DNA2, DNAH14, DNAJC12, DNAJC15, DNAJC3, DNM3, DNMBP, DOCK3, DOCK4, DOCK5, DOK5, DPF3, DPP10, DPT, DPYD, DPYSL3, DRAM1, DSCAML1, DTNA, DTX4, DTYMK, DYNC1I1, DYNC2H1, DYRK2, DYSF, E2F7, EBF1, EBF2, EBF3, ECT2, EDA, EDIL3, EDNRA, EEF1G, EEF2K, EFNA5, EFNB2, EFR3B, EGF, EGFR, EGLN3, EGR1, EHBP1, EHBP1L1, EHMT2, EIF1B, EIF4G3, ELANE, ELAVL2, ELK4, ELL2, ELMO1, ELN, ELOB, ELOVL5, EMC10, EML5, EML6, EMP1, ENAH, ENO1, ENO3, ENOX1, ENPP1, EPB41L2, EPB41L4A, EPHA3, EPHA7, EPHB1, EPS8, EPSTI1, EPYC, ERAP1, ERBB2, ERBB3, ERBB4, ERG, ERG28, ERICH1, ERMP1, ERN1, ESRRG, ETS1, ETV1, EVA1C, EVC2, EXOC4, EXOSC6, EXTL3, EYA1, EYA2, EYS, EZH2, EZR, FAM110B, FAM114A1, FAM13C, FAM162A, FAM169A, FAM171A1, FAM171B, FAM20A, FAP, FASTKD1, FAT1, FAT3, FAU, FBLIM1, FBLN5, FBN1, FBXL14, FBXL7, FBXO16, FBXO17, FBXO32, FBXW2, FCHSD2, FEM1B, FGF10, FGF11, FGF12, FGF13, FGF14, FGF18, FGF7, FGFR4, FHIP1A, FHIT, FHL2, FHOD3, FIGN, FILIP1, FILIP1L, FKBP10, FKBP5, FKBP9, FLNA, FLNC, FLRT2, FMN1, FMN2, FMO1, FMO2, FMO3, FNBP1, FNBP1L, FNDC1, FNDC3B, FNDC5, FOS, FOSL2, FOXK1, FOXN2, FOXN3, FOXO1, FOXP2, FREM3, FRMD3, FRMD5, FRMD6, FRMPD1, FRMPD4, FSIP1, FST, FSTL3, FSTL4, FSTL5, FUT8, FUT9, FXR1, FXYD6, FZD3, FZD4, GAB2, GABBR2, GABRB3, GABRE, GABRG3, GADD45B, GALNT10, GALNT17, GALNT7, GALNTL6, GAP43, GAPDH, GAS2, GAS7, GASK1A, GATA6, GBE1, GBP1, GCLC, GCNT1, GEM, GEN1, GGCT, GJA1, GJC1, GLIS3, GLRA2, GLRB, GLRX, GLS, GLT8D2, GNA14, GNAO1, GNAS, GNG12, GNPDA2, GOLGA5, GOLGA8A, GOLGA8B, GOLGB1, GOLIM4, GPC1, GPC2, GPC5, GPC6, GPM6A, GPM6B, GPNMB, GPRC5B, GPT2, GRAMD1B, GRAMD2B, GREM2, GRIA1, GRIA3, GRIA4, GRID2, GRIK2, GRIN2A, GRIN2B, GRM3, GRM8, GSE1, GSG1L, GSN, GSTM2, GTF2H2, GTF2H2C, GTF2IRD1, GTPBP10, GTSE1, GUCY1A1, GULP1, GXYLT2, GYS1, H2AC6, H2AZ1, H4C3, HACD1, HAPLN1, HDAC9, HECW1, HECW2, HELLS, HEMK1, HERPUD1, HES4, HES6, HFM1, HIF1AN, HINT1, HIP1R, HIPK4, HMCN1, HMGB2, HOOK2, HOXA3, HPSE2, HS3ST3A1, HS3ST5, HS6ST1, HS6ST2, HS6ST3, HSP90AA1, HSP90AB1, HSPB1, HSPB3, HSPH1, HTRA1, HUNK, IARS1, IDH2, IER2, IER3, IFI16, IFI44, IFNGR2, IGDCC3, IGDCC4, IGF1, IGF2BP1, IGFBP2, IGFBP3, IGFBP4, IGFBP5, IGFN1, IGSF1, IGSF10, IGSF11, IL11RA, IL13RA1, IL1R1, IL1RAPL2, IL32, IL34, IL6ST, IMMP2L, IMPG2, INIP, INPP4B, INPP5B, INPP5F, INSIG1, INSIG2, INSRR, INTS1, IPMK, IQCJ-SCHIP1, IQGAP2, IQSEC1, IRF1, IRF9, IRS2, ITGA10, ITGA11, ITGA4, ITGA6, ITGA7, ITGA8, ITGA9, ITGAV, ITGB5, ITGB6, ITGB8, ITIH5, ITM2A, ITM2C, ITPR1, ITPR2, ITPRIP, IVNS1ABP, JAG1, JAK1, JAK2, JAM2, JAM3, JARID2, JMY, JPH1, JPT1, JUN, JUNB, KALRN, KANK1, KANK4, KAZN, KCND2, KCND3, KCNE4, KCNH7, KCNH8, KCNIP1, KCNK1, KCNMA1, KCNMB2, KCNMB4, KCNN3, KCNQ3, KCNQ5, KCTD8, KHDRBS2, KHDRBS3, KIAA1549, KIAA1549L, KIAA1671, KIAA1755, KIAA1958, KIF11, KIF15, KIF18A, KIF1B, KIF20B, KIF21A, KIF23, KIF24, KIF26B, KIF5C, KIF7, KIFC3, KIRREL3, KIT, KLF5, KLF7, KLF9, KLHDC10, KLHL14, KLHL29, KLHL31, KLHL41, KLHL5, KMT2A, KNL1, KREMEN1, KREMEN2, L3MBTL4, LAMA2, LAMA4, LAMA5, LAMB1, LAMC1, LARGE1, LARP6, LBH, LDB2, LDB3, LDHA, LDHAL6A, LDLR, LEPR, LGR4, LGR5, LHFPL2, LHFPL3, LHFPL6, LIG1, LIMCH1, LIN28B, LINC02798, LINGO2, LMAN1, LMAN2L, LMNB1, LMO7, LMOD3, LONRF2, LOXL2, LPAR1, LPAR2, LRFN5, LRIG1, LRIG3, LRP11, LRP1B, LRP6, LRPAP1, LRRC39, LRRC8B, LRRC8D, LRRFIP1, LRRK1, LRRK2, LRRN1, LRRN2, LRRTM4, LRTM1, LSAMP, LTBP1, LTBR, LUM, LUZP2, LYPD6, LYPD6B, MACF1, MACROD1, MACROH2A2, MAGI1, MAMDC2, MAML2, MAMSTR, MAN1C1, MAN2A1, MAP2, MAP3K5, MAP3K8, MAP6, MAP7D1, MAPDA, MAPT, MARCKS, MARCKSL1, MBNL1, MBNL2, MCF2L, MCTP2, MCTS1, MCU, MDGA2, MDK, ME1, MEF2C, MEGF10, MEIS1, MEIS2, MELK, MEOX2, MET, METTL2B, MEX3A, MFAP4, MGAT4C, MGME1, MGMT, MGP, MICAL1, MID1, MIDEAS, MIF, MINDY4, MIS18BP1, MITF, MKX, MLF1, MLIP, MLXIPL, MMP14, MORC4, MOXD1, MPP7, MPPED2, MRC2, MRLN, MROH7, MROH9, MRPS6, MSI2, MTCL3, MTDH, MTRES1, MTSS2, MTUS1, MTUS2, MUSK, MVP, MXRA8, MYADM, MYBPC1, MYH15, MYH3, MYH8, MYL1, MYL11, MYL12A, MYL4, MYL6B, MYL9, MYLIP, MYLK4, MYO16, MYO18A, MYO18B, MYO1E, MYOF, MYOG, MYOM1, MYOM2, MYOT, MYOZ2, MYPN, MYT1L, NAA11, NAALAD2, NAALADL2, NAB1, NACA, NAE1, NAGLU, NAMPT, NANS, NAV1, NAV2, NAV3, NCAM1, NCAM2, NCAPG, NCKAP5, NCOA7, NCS1, NDNF, NDRG1, NDST3, NDST4, NDUFA13, NDUFB11, NDUFS6, NEB, NEBL, NECTIN1, NEDD4, NEDD4L, NELL1, NELL2, NEMP1, NES, NETO2, NEXMIF, NFASC, NFATC1, NFATC4, NFE2L2, NFIA, NFIB, NFIC, NFIX, NFKBIZ, NGF, NHS, NHSL1, NIBAN1, NID1, NID2, NIN, NIPAL2, NKAIN1, NKAIN2, NKAIN3, NKAIN4, NKD1, NLGN4X, NMI, NMNAT2, NOD1, NOPCHAP1, NOS1AP, NOTCH1, NOTCH2, NOTCH3, NOX4, NPAS2, NPAS3, NPHP3, NPLOC4, NPNT, NR3C1, NR3C2, NR4A1, NR6A1, NRCAM, NRG3, NRIP1, NRK, NRP1, NRXN3, NT5C2, NT5E, NTF3, NTM, NTN1, NTN4, NTNG1, NTRK3, NUAK1, NUDCD3, NUP210L, NUPR1, NUSAP1, NXN, NXPH2, OAF, OAT, OBSCN, ODAD2, ODC1, OGN, OLFML2B, OPCML, OPTN, OSBPL3, OSMR, OSTM1, OTUD5, OVOL2, P4HA1, P4HA2, PAG1, PAH, PAK4, PAK5, PALLD, PALM2AKAP2, PALMD, PAMR1, PANK1, PAPPA, PAPSS2, PARD6G, PARM1, PARP14, PARP8, PAWR, PAX7, PBX1, PCDH11X, PCDH11Y, PCDH15, PCDH17, PCDHB2, PCDHGB6, PCLO, PCOLCE, PCSK2, PCSK5, PDCD1LG2, PDE10A, PDE1A, PDE1C, PDE3B, PDE4DIP, PDE7B, PDGFC, PDGFRA, PDGFRB, PDGFRL, PDK1, PDLIM3, PDLIM5, PDLIM7, PDZRN3, PDZRN4, PEG10, PEX5L, PFDN5, PFKFB3, PFKFB4, PFKP, PGAM1, PGBD5, PGCKA1, PGK1, PGM5, PGPEP1, PHACTR2, PHACTR3, PHEX, PHF2, PHF21B, PHGDH, PHKA1, PHLPP1, PHYHD1, PHYHIPL, PI15, PID1, PIEZO1, PIEZO2, PIGB, PIK3C2B, PIK3R3, PIM1, PIP4P2, PIR, PITPNC1, PITX2, PKDCC, PKHD1, PKIA, PKM, PKNOX2, PKP2, PLA2G4A, PLAC1, PLAC9, PLAGL1, PLAU, PLCB1, PLCB4, PLCE1, PLCG1, PLCH1, PLCL2, PLD1, PLEC, PLEKHA4, PLEKHA6, PLEKHG1, PLEKHG4B, PLEKHH2, PLPP1, PLPP3, PLSCR1, PLSCR4, PLXDC1, PLXDC2, PLXNA2, PLXNB1, PLXNC1, POLA2, POLQ, POSTN, PPARA, PPARD, PPARG, PPARGC1A, PPARGC1B, PPFIA2, PPFIA4, PPFIBP2, PPM1L, PPP1R14B, PPP1R14C, PPP2R2B, PRAG1, PRC1, PRDM5, PRDM6, PRDX2, PRICKLE1, PRKAA2, PRKAR2B, PRKCA, PRKCB, PRKCE, PRKCH, PRKCQ, PRKD1, PRKG1, PRLR, PROM1, PROS1, PROSER1, PRR16, PRRX1, PRSS23, PRSS48, PRTG, PRUNE2, PSD3, PSMD1, PTCH1, PTCH2, PTEN, PTGFR, PTGIS, PTH1R, PTOV1, PTPRD, PTPRF, PTPRJ, PTPRK, PTPRM, PTPRN2, PTPRT, PTPRZ1, PTTG1IP, PTX3, PXDC1, PXK, QKI, QPRT, QTMAN, RAB30, RACGAP1, RACK1, RAD51B, RAI14, RAN, RAP1GAP2, RAPGEF2, RAPGEF4, RAPGEF5, RAPSN, RARRES1, RASA3, RASGEF1B, RASGRF2, RASSF3, RASSF4, RASSF9, RBFOX1, RBFOX3, RBM24, RBM28, RBM8A, RBMS1, RBMS3, RBPJ, RCL1, RELB, RELL1, RELN, REPS2, RFX1, RFX4, RGL1, RGMB, RGS4, RHBDL2, RHBDL3, RHD, RHOBTB3, RHOJ, RHOU, RIC1, RIF1, RIMBP2, RIMS1, RIN3, RING1, RIPOR3, RMDN3, RNASEH2B, RNF144A, RNF144B, RNF157, RNF19A, RNF207, RNF217, RNF220, RNF44, RNLS, ROBO1, ROBO2, ROR1, ROR2, RORA, RPL10A, RPL11, RPL12, RPL13, RPL13A, RPL14, RPL15, RPL17, RPL18, RPL18A, RPL19, RPL21, RPL22, RPL23, RPL23A, RPL24, RPL26, RPL27, RPL27A, RPL28, RPL29, RPL3, RPL30, RPL32, RPL34, RPL35, RPL35A, RPL36, RPL36A, RPL36AL, RPL37, RPL37A, RPL38, RPL39, RPL41, RPL5, RPL6, RPL7, RPL7A, RPL8, RPL9, RPLP1, RPLP2, RPS10, RPS11, RPS12, RPS13, RPS14, RPS15, RPS16, RPS17, RPS18, RPS19, RPS2, RPS20, RPS21, RPS23, RPS24, RPS25, RPS27, RPS27A, RPS28, RPS29, RPS3, RPS3A, RPS4X, RPS5, RPS6, RPS7, RPS9, RPSA, RRAGD, RRBP1, RREB1, RSPO3, RTKN2, RUNX1, RUNX1T1, RYR1, RYR2, RYR3, SACM1L, SACS, SAMD4A, SAP18, SAP30, SARS2, SASS6, SAT1, SATB2, SAXO1, SCAF11, SCN3B, SCN8A, SCPEP1, SDC2, SDCCAG8, SDK1, SDK2, SEC16B, SEC24D, SEC31A, SEL1L, SELENOP, SELENOW, SEMA3A, SEMA5A, SEMA5B, SEMA6C, SEMA6D, SEPTIN11, SEPTIN9, SERPING1, SERPINI1, SESN3, SETD7, SETX, SEZ6L, SFMBT2, SFRP1, SFRP2, SFRP4, SFT2D2, SGCA, SGCD, SGCG, SGCZ, SGIP1, SGK1, SH3BP4, SH3BP5, SH3D19, SH3KBP1, SH3RF1, SH3RF3, SHANK2, SHC1, SHC3, SHFL, SHOC1, SIM1, SIM2, SIN3B, SINHCAF, SIX1, SIX4, SKP2, SLC12A1, SLC16A10, SLC16A9, SLC1A2, SLC1A5, SLC22A15, SLC22A23, SLC22A3, SLC24A2, SLC24A3, SLC25A13, SLC25A25, SLC25A37, SLC25A43, SLC29A2, SLC2A1, SLC2A10, SLC2A3, SLC33A1, SLC35D4, SLC35F1, SLC35F4, SLC38A10, SLC40A1, SLC44A2, SLC44A5, SLC4A4, SLC4A8, SLC51A, SLC5A3, SLC6A6, SLC7A11, SLC7A14, SLC7A2, SLC8A1, SLC9A9, SLCO3A1, SLCO5A1, SLFN11, SLFN5, SLIT1, SLIT2, SLIT3, SLX4, SMARCA2, SMC2, SMC4, SMC6, SMIM14, SMOC1, SMOC2, SMYD1, SNED1, SNORC, SNRPF, SNRPN, SNTB1, SNTB2, SNTG1, SNTG2, SNX18, SNX9, SORBS1, SORCS2, SORCS3, SORT1, SOS1, SOX5, SOX6, SP100, SP110, SP140L, SPARC, SPATA1, SPEG, SPHKAP, SPIDR, SPOCK1, SPOCK3, SPON1, SPON2, SPPL2B, SPSB1, SPSB4, SPTB, SPTBN4, SQSTM1, SRF, SRGAP2, SRGAP2B, SRGAP3, SRL, SRPX, SRPX2, SSBP3, SSX2IP, ST3GAL1, ST3GAL5, ST6GAL2, ST6GALNAC5, ST8SIA1, ST8SIA2, ST8SIA4, STARD13, STAT1, STAT2, STAT3, STAT6, STC2, STEAP1, STEAP2, STIL, STK26, STK3, STK32A, STMN1, STOM, STON2, STRADB, STX12, STXBP5L, STXBP6, SUCO, SUGCT, SULF1, SUSD4, SUSD6, SVEP1, SVIL, SYN3, SYNE3, SYNPO, SYNPO2, SYT1, SYT11, SYT14, SYTL2, SYTL3, TAC1, TACC1, TACC2, TACC3, TAF4, TANC1, TBC1D1, TBC1D4, TBC1D8, TBC1D8B, TBK1, TBX1, TBX15, TBX18, TBX3, TC2N, TCEA1, TCEA3, TCF3, TCF4, TCF7L2, TCTN3, TDP1, TEAD4, TENM1, TENM2, TENM3, TENT5A, TES, TFPI, TGFB2, TGFB3, TGFBI, TGFBR2, TGFBR3, THBS1, THBS2, THRB, THSD4, THSD7A, TIAM1, TIMP1, TIMP3, TLE1, TLE2, TLE4, TLL1, TLN2, TMA7, TMCC3, TMCO4, TMEFF1, TMEFF2, TMEM108, TMEM117, TMEM131L, TMEM132A, TMEM132B, TMEM132D, TMEM135, TMEM163, TMEM176B, TMEM178B, TMEM196, TMEM26, TMEM263, TMEM38A, TMEM38B, TMEM45A, TMEM47, TMEM50B, TMEM98, TMPO, TMSB10, TMTC1, TNC, TNFAIP2, TNFAIP8, TNFRSF19, TNFRSF1A, TNFRSF21, TNFRSF25, TNIK, TNNC1, TNNC2, TNNI1, TNNI2, TNNT1, TNNT2, TNNT3, TNS2, TNXB, TOMM5, TOMM7, TOP3A, TOX, TP63, TPD52, TPD52L1, TPI1, TPM1, TPM2, TPX2, TRABD, TRABD2B, TRANK1, TRDN, TRIB2, TRIB3, TRIM22, TRIM24, TRIM36, TRIM38, TRIM4, TRIM5, TRIM54, TRIM55, TRIM56, TRIM62, TRIM72, TRIM9, TRMT11, TRPA1, TRPM3, TRPM7, TRPS1, TSGA10, TSHR, TSHZ2, TSPAN18, TSPAN7, TSPAN8, TSPAN9, TTC39C, TTF2, TTLL7, TTN, TTYH3, TUBB, TUBB2A, TUBB2B, TUBB3, TUSC3, TVP23A, TWIST1, TWIST2, TXLNB, TXNRD1, UBA52, UBB, UGGT2, UNC13C, UNC45B, UNC5C, UNC5D, UNC79, UNC80, UQCRQ, USP16, USP28, USP54, USP6NL, UST, UTRN, UXS1, VASH2, VAT1L, VAV3, VCAN, VEGFD, VGLL4, VIM, VLDLR, VMP1, VPS13B, VRK2, WARS1, WASF2, WDHD1, WDR17, WDR20, WDR33, WEE1, WIPF1, WIPF3, WIPI1, WNK2, WNK3, WNT5A, WNT5B, WSCD1, WT1, WWC1, WWTR1, XBP1, XIRP2, XPOT, XYLT1, YPEL1, YPEL2, ZBTB17, ZBTB18, ZBTB20, ZBTB46, ZBTB7C, ZC2HC1B, ZC3HAV1, ZCCHC24, ZDHHC14, ZDHHC16, ZDHHC20, ZEB1, ZFP36, ZFP36L1, ZFPM2, ZFYVE28, ZGRF1, ZIC1, ZNF189, ZNF234, ZNF251, ZNF253, ZNF385B, ZNF385D, ZNF436, ZNF521, ZNF536, ZNF551, ZNF608, ZNF711, ZNF714, ZNF738, ZNRF1, ZSWIM4, ZSWIM5, ZSWIM6

Column: JCSM-13-3106-s001.xlsx-Sheet1-name_6
Caption: and DLK1 and inhibitors of cell cycle (CDKN1C) implicating a satellite‐like cell population (Table **S2**)  Table S2. Enrichment of snSeq clusters  Click here for additional data file
Genes (1864): A2M, AARS1, ABAT, ABCA1, ABCA10, ABCA6, ABCA8, ABCA9, ABCG1, ABI3BP, ABLIM2, ABLIM3, ACACA, ACAN, ACAP3, ACMSD, ACOT11, ACOX2, ACSL1, ACSS3, ACTA1, ACTC1, ACTG1, ACTG2, ACTN1, ACTN2, ACTN4, ACVR1B, ACVR2B, ADAM12, ADAM19, ADAM33, ADAMTS1, ADAMTS12, ADAMTS16, ADAMTS17, ADAMTS2, ADAMTS20, ADAMTS5, ADAMTS9, ADAMTSL1, ADAMTSL3, ADCY2, ADD3, ADGRA2, ADGRB3, ADGRG2, ADGRV1, ADH1B, ADH4, ADRA1B, AFAP1L1, AFAP1L2, AFF3, AFMID, AGAP1, AGPAT5, AGTPBP1, AHI1, AHR, AKAP6, AKNA, AKNAD1, AKR1C2, ALCAM, ALDH1A1, ALDH1A3, ALDH1L2, ALDH2, ALDH3A2, ALK, ALPK1, ALPK2, ALPK3, AMPH, ANGPT1, ANGPTL2, ANK3, ANKRD33B, ANKS1A, ANKS1B, ANLN, ANO1, ANO6, ANP32E, ANTXR2, ANXA1, ANXA11, ANXA2, AOX1, AP1S2, APBA2, APBB2, APLF, APOE, AR, ARFGEF3, ARHGAP10, ARHGAP18, ARHGAP24, ARHGAP26, ARHGAP29, ARHGAP39, ARHGAP6, ARHGEF2, ARHGEF3, ARHGEF4, ARHGEF7, ARID5B, ARK2C, ARLN, ARMC9, ARPP21, ASAP3, ASB5, ASIC2, ASPM, ASRGL1, ASS1, ASTN1, ASXL3, ATAD2, ATAD5, ATF5, ATP10A, ATP1A2, ATP1B3, ATP2A1, ATP2B1, ATP5F1B, ATP5F1D, ATP5F1E, ATP5MC2, ATP5MC3, ATP5MG, ATP7A, ATRNL1, ATXN1, B4GALNT3, B4GALNT4, B4GALT1, B4GALT5, BACE1, BACE2, BAG2, BARD1, BBS9, BCAM, BCL11A, BCL11B, BCL2, BCL2L14, BCL7A, BEND7, BEST3, BHLHE40, BHMT, BHMT2, BICC1, BICDL1, BIN1, BLCAP, BLM, BMP1, BMP5, BMP7, BMPER, BMPR1B, BNC2, BNIP3, BOC, BRINP1, BRINP3, BRIP1, BTBD3, BTF3, BUB1B, C12orf60, C1R, C1RL, C1S, C1orf21, C1orf54, C21orf58, C3, C3orf70, C6orf89, C7, C8orf34, C8orf76, CA10, CACHD1, CACNA1B, CACNA1C, CACNA1H, CACNA1S, CACNA2D1, CACNA2D3, CACNB1, CACNG4, CADM2, CALD1, CALN1, CALU, CAMK2D, CAP2, CAPN3, CAPN6, CASP4, CASQ2, CAST, CAV3, CAVIN1, CAVIN4, CBFB, CBR4, CCBE1, CCDC141, CCDC186, CCDC192, CCDC3, CCDC7, CCDC77, CCDC80, CCDC85A, CCDC88A, CCDC88C, CCN1, CCND3, CCNYL1, CCPG1, CCSER1, CD109, CD274, CD34, CD36, CDC14B, CDC42EP3, CDC42EP4, CDH11, CDH12, CDH13, CDH15, CDH18, CDH2, CDH20, CDH4, CDH6, CDK14, CDK6, CDKL5, CDKN1C, CEBPD, CECR2, CELF4, CELSR1, CEMIP2, CENATAC, CENPE, CENPF, CENPK, CEP104, CEP135, CEP43, CEP83, CEP85, CEP85L, CERS3, CERS6, CFAP96, CFH, CFI, CFL2, CFLAR, CHL1, CHLSN, CHN1, CHRM3, CHRNA1, CHRNB1, CHRND, CHRNG, CHST11, CHSY3, CHTF18, CIRBP, CIT, CKB, CKM, CLCN5, CLDN11, CLIC2, CLIP1, CLIP2, CLIP4, CLMB, CLMN, CLSTN2, CLTCL1, CMTM8, CMYA5, CNKSR2, CNMD, CNN2, CNRIP1, CNTLN, CNTN1, CNTN4, CNTN5, CNTN6, CNTNAP2, CNTNAP3B, CNTNAP4, CNTNAP5, COBL, COBLL1, COG5, COL11A1, COL11A2, COL12A1, COL13A1, COL14A1, COL15A1, COL16A1, COL19A1, COL1A1, COL1A2, COL21A1, COL23A1, COL24A1, COL25A1, COL2A1, COL3A1, COL4A5, COL5A1, COL5A2, COL5A3, COL6A2, COL6A3, COL6A6, COL8A1, COL9A2, COL9A3, COLEC12, COLGALT2, COQ8A, CORO1C, CORO2B, CORO7, COX4I1, COX6A1, COX7C, COXFA4, CPE, CPEB1, CPED1, CPNE8, CPQ, CPXM2, CPZ, CREB3L1, CRIM1, CRISPLD1, CRPPA, CRYBG3, CRYL1, CSGALNACT1, CSMD1, CSMD2, CSMD3, CSRNP3, CTDSP1, CTDSPL2, CTNNA2, CTSB, CTSC, CUEDC1, CUX1, CUX2, CXADR, CXXC5, CYBRD1, CYP1B1, CYP20A1, CYP27C1, CYP7B1, DAAM2, DAB2, DACH1, DACH2, DAG1, DAP, DARS2, DBN1, DCC, DCHS2, DCLK1, DCLK2, DCN, DDR2, DDX60L, DENND2A, DENND2C, DENND4B, DEPDC1B, DEPTOR, DERA, DES, DEUP1, DGKI, DHRS3, DIAPH2, DIAPH3, DIPK2A, DISC1, DISP1, DIXDC1, DKK2, DLC1, DLG2, DLGAP1, DLGAP2, DLK1, DMD, DMGDH, DNA2, DNAH14, DNAJC12, DNAJC15, DNAJC3, DNM3, DNMBP, DOCK3, DOCK4, DOCK5, DOK5, DPF3, DPP10, DPT, DPYD, DPYSL3, DRAM1, DSCAML1, DTNA, DTX4, DTYMK, DYNC1I1, DYNC2H1, DYRK2, DYSF, E2F7, EBF1, EBF2, EBF3, ECT2, EDA, EDIL3, EDNRA, EEF1G, EEF2K, EFNA5, EFNB2, EFR3B, EGF, EGFR, EGLN3, EGR1, EHBP1, EHBP1L1, EHMT2, EIF1B, EIF4G3, ELANE, ELAVL2, ELK4, ELL2, ELMO1, ELN, ELOB, ELOVL5, EMC10, EML5, EML6, EMP1, ENAH, ENO1, ENO3, ENOX1, ENPP1, EPB41L2, EPB41L4A, EPHA3, EPHA7, EPHB1, EPS8, EPSTI1, EPYC, ERAP1, ERBB2, ERBB3, ERBB4, ERG, ERG28, ERICH1, ERMP1, ERN1, ESRRG, ETS1, ETV1, EVA1C, EVC2, EXOC4, EXOSC6, EXTL3, EYA1, EYA2, EYS, EZH2, EZR, FAM110B, FAM114A1, FAM13C, FAM162A, FAM169A, FAM171A1, FAM171B, FAM20A, FAP, FASTKD1, FAT1, FAT3, FAU, FBLIM1, FBLN5, FBN1, FBXL14, FBXL7, FBXO16, FBXO17, FBXO32, FBXW2, FCHSD2, FEM1B, FGF10, FGF11, FGF12, FGF13, FGF14, FGF18, FGF7, FGFR4, FHIP1A, FHIT, FHL2, FHOD3, FIGN, FILIP1, FILIP1L, FKBP10, FKBP5, FKBP9, FLNA, FLNC, FLRT2, FMN1, FMN2, FMO1, FMO2, FMO3, FNBP1, FNBP1L, FNDC1, FNDC3B, FNDC5, FOS, FOSL2, FOXK1, FOXN2, FOXN3, FOXO1, FOXP2, FREM3, FRMD3, FRMD5, FRMD6, FRMPD1, FRMPD4, FSIP1, FST, FSTL3, FSTL4, FSTL5, FUT8, FUT9, FXR1, FXYD6, FZD3, FZD4, GAB2, GABBR2, GABRB3, GABRE, GABRG3, GADD45B, GALNT10, GALNT17, GALNT7, GALNTL6, GAP43, GAPDH, GAS2, GAS7, GASK1A, GATA6, GBE1, GBP1, GCLC, GCNT1, GEM, GEN1, GGCT, GJA1, GJC1, GLIS3, GLRA2, GLRB, GLRX, GLS, GLT8D2, GNA14, GNAO1, GNAS, GNG12, GNPDA2, GOLGA5, GOLGA8A, GOLGA8B, GOLGB1, GOLIM4, GPC1, GPC2, GPC5, GPC6, GPM6A, GPM6B, GPNMB, GPRC5B, GPT2, GRAMD1B, GRAMD2B, GREM2, GRIA1, GRIA3, GRIA4, GRID2, GRIK2, GRIN2A, GRIN2B, GRM3, GRM8, GSE1, GSG1L, GSN, GSTM2, GTF2H2, GTF2H2C, GTF2IRD1, GTPBP10, GTSE1, GUCY1A1, GULP1, GXYLT2, GYS1, H2AC6, H2AZ1, H4C3, HACD1, HAPLN1, HDAC9, HECW1, HECW2, HELLS, HEMK1, HERPUD1, HES4, HES6, HFM1, HIF1AN, HINT1, HIP1R, HIPK4, HMCN1, HMGB2, HOOK2, HOXA3, HPSE2, HS3ST3A1, HS3ST5, HS6ST1, HS6ST2, HS6ST3, HSP90AA1, HSP90AB1, HSPB1, HSPB3, HSPH1, HTRA1, HUNK, IARS1, IDH2, IER2, IER3, IFI16, IFI44, IFNGR2, IGDCC3, IGDCC4, IGF1, IGF2BP1, IGFBP2, IGFBP3, IGFBP4, IGFBP5, IGFN1, IGSF1, IGSF10, IGSF11, IL11RA, IL13RA1, IL1R1, IL1RAPL2, IL32, IL34, IL6ST, IMMP2L, IMPG2, INIP, INPP4B, INPP5B, INPP5F, INSIG1, INSIG2, INSRR, INTS1, IPMK, IQCJ-SCHIP1, IQGAP2, IQSEC1, IRF1, IRF9, IRS2, ITGA10, ITGA11, ITGA4, ITGA6, ITGA7, ITGA8, ITGA9, ITGAV, ITGB5, ITGB6, ITGB8, ITIH5, ITM2A, ITM2C, ITPR1, ITPR2, ITPRIP, IVNS1ABP, JAG1, JAK1, JAK2, JAM2, JAM3, JARID2, JMY, JPH1, JPT1, JUN, JUNB, KALRN, KANK1, KANK4, KAZN, KCND2, KCND3, KCNE4, KCNH7, KCNH8, KCNIP1, KCNK1, KCNMA1, KCNMB2, KCNMB4, KCNN3, KCNQ3, KCNQ5, KCTD8, KHDRBS2, KHDRBS3, KIAA1549, KIAA1549L, KIAA1671, KIAA1755, KIAA1958, KIF11, KIF15, KIF18A, KIF1B, KIF20B, KIF21A, KIF23, KIF24, KIF26B, KIF5C, KIF7, KIFC3, KIRREL3, KIT, KLF5, KLF7, KLF9, KLHDC10, KLHL14, KLHL29, KLHL31, KLHL41, KLHL5, KMT2A, KNL1, KREMEN1, KREMEN2, L3MBTL4, LAMA2, LAMA4, LAMA5, LAMB1, LAMC1, LARGE1, LARP6, LBH, LDB2, LDB3, LDHA, LDHAL6A, LDLR, LEPR, LGR4, LGR5, LHFPL2, LHFPL3, LHFPL6, LIG1, LIMCH1, LIN28B, LINC02798, LINGO2, LMAN1, LMAN2L, LMNB1, LMO7, LMOD3, LONRF2, LOXL2, LPAR1, LPAR2, LRFN5, LRIG1, LRIG3, LRP11, LRP1B, LRP6, LRPAP1, LRRC39, LRRC8B, LRRC8D, LRRFIP1, LRRK1, LRRK2, LRRN1, LRRN2, LRRTM4, LRTM1, LSAMP, LTBP1, LTBR, LUM, LUZP2, LYPD6, LYPD6B, MACF1, MACROD1, MACROH2A2, MAGI1, MAMDC2, MAML2, MAMSTR, MAN1C1, MAN2A1, MAP2, MAP3K5, MAP3K8, MAP6, MAP7D1, MAPDA, MAPT, MARCKS, MARCKSL1, MBNL1, MBNL2, MCF2L, MCTP2, MCTS1, MCU, MDGA2, MDK, ME1, MEF2C, MEGF10, MEIS1, MEIS2, MELK, MEOX2, MET, METTL2B, MEX3A, MFAP4, MGAT4C, MGME1, MGMT, MGP, MICAL1, MID1, MIDEAS, MIF, MINDY4, MIS18BP1, MITF, MKX, MLF1, MLIP, MLXIPL, MMP14, MORC4, MOXD1, MPP7, MPPED2, MRC2, MRLN, MROH7, MROH9, MRPS6, MSI2, MTCL3, MTDH, MTRES1, MTSS2, MTUS1, MTUS2, MUSK, MVP, MXRA8, MYADM, MYBPC1, MYH15, MYH3, MYH8, MYL1, MYL11, MYL12A, MYL4, MYL6B, MYL9, MYLIP, MYLK4, MYO16, MYO18A, MYO18B, MYO1E, MYOF, MYOG, MYOM1, MYOM2, MYOT, MYOZ2, MYPN, MYT1L, NAA11, NAALAD2, NAALADL2, NAB1, NACA, NAE1, NAGLU, NAMPT, NANS, NAV1, NAV2, NAV3, NCAM1, NCAM2, NCAPG, NCKAP5, NCOA7, NCS1, NDNF, NDRG1, NDST3, NDST4, NDUFA13, NDUFB11, NDUFS6, NEB, NEBL, NECTIN1, NEDD4, NEDD4L, NELL1, NELL2, NEMP1, NES, NETO2, NEXMIF, NFASC, NFATC1, NFATC4, NFE2L2, NFIA, NFIB, NFIC, NFIX, NFKBIZ, NGF, NHS, NHSL1, NIBAN1, NID1, NID2, NIN, NIPAL2, NKAIN1, NKAIN2, NKAIN3, NKAIN4, NKD1, NLGN4X, NMI, NMNAT2, NOD1, NOPCHAP1, NOS1AP, NOTCH1, NOTCH2, NOTCH3, NOX4, NPAS2, NPAS3, NPHP3, NPLOC4, NPNT, NR3C1, NR3C2, NR4A1, NR6A1, NRCAM, NRG3, NRIP1, NRK, NRP1, NRXN3, NT5C2, NT5E, NTF3, NTM, NTN1, NTN4, NTNG1, NTRK3, NUAK1, NUDCD3, NUP210L, NUPR1, NUSAP1, NXN, NXPH2, OAF, OAT, OBSCN, ODAD2, ODC1, OGN, OLFML2B, OPCML, OPTN, OSBPL3, OSMR, OSTM1, OTUD5, OVOL2, P4HA1, P4HA2, PAG1, PAH, PAK4, PAK5, PALLD, PALM2AKAP2, PALMD, PAMR1, PANK1, PAPPA, PAPSS2, PARD6G, PARM1, PARP14, PARP8, PAWR, PAX7, PBX1, PCDH11X, PCDH11Y, PCDH15, PCDH17, PCDHB2, PCDHGB6, PCLO, PCOLCE, PCSK2, PCSK5, PDCD1LG2, PDE10A, PDE1A, PDE1C, PDE3B, PDE4DIP, PDE7B, PDGFC, PDGFRA, PDGFRB, PDGFRL, PDK1, PDLIM3, PDLIM5, PDLIM7, PDZRN3, PDZRN4, PEG10, PEX5L, PFDN5, PFKFB3, PFKFB4, PFKP, PGAM1, PGBD5, PGCKA1, PGK1, PGM5, PGPEP1, PHACTR2, PHACTR3, PHEX, PHF2, PHF21B, PHGDH, PHKA1, PHLPP1, PHYHD1, PHYHIPL, PI15, PID1, PIEZO1, PIEZO2, PIGB, PIK3C2B, PIK3R3, PIM1, PIP4P2, PIR, PITPNC1, PITX2, PKDCC, PKHD1, PKIA, PKM, PKNOX2, PKP2, PLA2G4A, PLAC1, PLAC9, PLAGL1, PLAU, PLCB1, PLCB4, PLCE1, PLCG1, PLCH1, PLCL2, PLD1, PLEC, PLEKHA4, PLEKHA6, PLEKHG1, PLEKHG4B, PLEKHH2, PLPP1, PLPP3, PLSCR1, PLSCR4, PLXDC1, PLXDC2, PLXNA2, PLXNB1, PLXNC1, POLA2, POLQ, POSTN, PPARA, PPARD, PPARG, PPARGC1A, PPARGC1B, PPFIA2, PPFIA4, PPFIBP2, PPM1L, PPP1R14B, PPP1R14C, PPP2R2B, PRAG1, PRC1, PRDM5, PRDM6, PRDX2, PRICKLE1, PRKAA2, PRKAR2B, PRKCA, PRKCB, PRKCE, PRKCH, PRKCQ, PRKD1, PRKG1, PRLR, PROM1, PROS1, PROSER1, PRR16, PRRC2B, PRRX1, PRSS23, PRSS48, PRTG, PRUNE2, PSD3, PSMD1, PTCH1, PTCH2, PTEN, PTGFR, PTGIS, PTH1R, PTOV1, PTPRD, PTPRF, PTPRJ, PTPRK, PTPRM, PTPRN2, PTPRT, PTPRZ1, PTTG1IP, PTX3, PXDC1, PXK, QKI, QPRT, QTMAN, RAB30, RACGAP1, RACK1, RAD51B, RAI14, RAN, RAP1GAP2, RAPGEF2, RAPGEF4, RAPGEF5, RAPSN, RARRES1, RASA3, RASGEF1B, RASGRF2, RASSF3, RASSF4, RASSF9, RBFOX1, RBFOX3, RBM24, RBM28, RBM8A, RBMS1, RBMS3, RBPJ, RCL1, RELB, RELL1, RELN, REPS2, RFX1, RFX4, RGL1, RGMB, RGS4, RHBDL2, RHBDL3, RHD, RHOBTB3, RHOJ, RHOU, RIC1, RIF1, RIMBP2, RIMS1, RIN3, RING1, RIPOR3, RMDN3, RNASEH2B, RNF144A, RNF144B, RNF157, RNF19A, RNF207, RNF217, RNF220, RNF44, RNLS, ROBO1, ROBO2, ROR1, ROR2, RORA, RPL10A, RPL11, RPL12, RPL13, RPL13A, RPL14, RPL15, RPL17, RPL18, RPL18A, RPL19, RPL21, RPL22, RPL23, RPL23A, RPL24, RPL26, RPL27, RPL27A, RPL28, RPL29, RPL3, RPL30, RPL32, RPL34, RPL35, RPL35A, RPL36, RPL36A, RPL36AL, RPL37, RPL37A, RPL38, RPL39, RPL41, RPL5, RPL6, RPL7, RPL7A, RPL8, RPL9, RPLP1, RPLP2, RPS10, RPS11, RPS12, RPS13, RPS14, RPS15, RPS16, RPS17, RPS18, RPS19, RPS2, RPS20, RPS21, RPS23, RPS24, RPS25, RPS27, RPS27A, RPS28, RPS29, RPS3, RPS3A, RPS4X, RPS5, RPS6, RPS7, RPS9, RPSA, RRAGD, RRBP1, RREB1, RSPO3, RTKN2, RUNX1, RUNX1T1, RYR1, RYR2, RYR3, SACM1L, SACS, SAMD4A, SAP18, SAP30, SARS2, SASS6, SAT1, SATB2, SAXO1, SCAF11, SCN3B, SCN8A, SCPEP1, SDC2, SDCCAG8, SDK1, SDK2, SEC16B, SEC24D, SEC31A, SEL1L, SELENOP, SELENOW, SEMA3A, SEMA5A, SEMA5B, SEMA6C, SEMA6D, SEPTIN11, SEPTIN9, SERPING1, SERPINI1, SESN3, SETD7, SETX, SEZ6L, SFMBT2, SFRP1, SFRP2, SFRP4, SFT2D2, SGCA, SGCD, SGCG, SGCZ, SGIP1, SGK1, SH3BP4, SH3BP5, SH3D19, SH3KBP1, SH3RF1, SH3RF3, SHANK2, SHC1, SHC3, SHFL, SHOC1, SIM1, SIM2, SIN3B, SINHCAF, SIX1, SIX4, SKP2, SLC12A1, SLC16A10, SLC16A9, SLC1A2, SLC1A5, SLC22A15, SLC22A23, SLC22A3, SLC24A2, SLC24A3, SLC25A13, SLC25A25, SLC25A37, SLC25A43, SLC29A2, SLC2A1, SLC2A10, SLC2A3, SLC33A1, SLC35D4, SLC35F1, SLC35F4, SLC38A10, SLC40A1, SLC44A2, SLC44A5, SLC4A4, SLC4A8, SLC51A, SLC5A3, SLC6A6, SLC7A11, SLC7A14, SLC7A2, SLC8A1, SLC9A9, SLCO3A1, SLCO5A1, SLFN11, SLFN5, SLIT1, SLIT2, SLIT3, SLX4, SMARCA2, SMC2, SMC4, SMC6, SMIM14, SMOC1, SMOC2, SMYD1, SNED1, SNORC, SNRPF, SNRPN, SNTB1, SNTB2, SNTG1, SNTG2, SNX18, SNX9, SORBS1, SORCS2, SORCS3, SORT1, SOS1, SOX5, SOX6, SP100, SP110, SP140L, SPARC, SPATA1, SPEG, SPHKAP, SPIDR, SPOCK1, SPOCK3, SPON1, SPON2, SPPL2B, SPSB1, SPSB4, SPTB, SPTBN4, SQSTM1, SRF, SRGAP2, SRGAP2B, SRGAP3, SRL, SRPX, SRPX2, SSBP3, SSX2IP, ST3GAL1, ST3GAL5, ST6GAL2, ST6GALNAC5, ST8SIA1, ST8SIA2, ST8SIA4, STARD13, STAT1, STAT2, STAT3, STAT6, STC2, STEAP1, STEAP2, STIL, STK26, STK3, STK32A, STMN1, STOM, STON2, STRADB, STX12, STXBP5L, STXBP6, SUCO, SUGCT, SULF1, SUSD4, SUSD6, SVEP1, SVIL, SYN3, SYNE3, SYNPO, SYNPO2, SYT1, SYT11, SYT14, SYTL2, SYTL3, TAC1, TACC1, TACC2, TACC3, TAF4, TANC1, TBC1D1, TBC1D4, TBC1D8, TBC1D8B, TBK1, TBX1, TBX15, TBX18, TBX3, TC2N, TCEA1, TCEA3, TCF3, TCF4, TCF7L2, TCTN3, TDP1, TEAD4, TENM1, TENM2, TENM3, TENT5A, TES, TFPI, TGFB2, TGFB3, TGFBI, TGFBR2, TGFBR3, THBS1, THBS2, THRB, THSD4, THSD7A, TIAM1, TIMP1, TIMP3, TLE1, TLE2, TLE4, TLL1, TLN2, TMA7, TMCC3, TMCO4, TMEFF1, TMEFF2, TMEM108, TMEM117, TMEM131L, TMEM132A, TMEM132B, TMEM132D, TMEM135, TMEM163, TMEM176B, TMEM178B, TMEM196, TMEM26, TMEM263, TMEM38A, TMEM38B, TMEM45A, TMEM47, TMEM50B, TMEM98, TMPO, TMSB10, TMTC1, TNC, TNFAIP2, TNFAIP8, TNFRSF19, TNFRSF1A, TNFRSF21, TNFRSF25, TNIK, TNNC1, TNNC2, TNNI1, TNNI2, TNNT1, TNNT2, TNNT3, TNS2, TNXB, TOMM5, TOMM7, TOP3A, TOX, TP63, TPD52, TPD52L1, TPI1, TPM1, TPM2, TPX2, TRABD, TRABD2B, TRANK1, TRDN, TRIB2, TRIB3, TRIM22, TRIM24, TRIM36, TRIM38, TRIM4, TRIM5, TRIM54, TRIM55, TRIM56, TRIM62, TRIM72, TRIM9, TRMT11, TRPA1, TRPM3, TRPM7, TRPS1, TSGA10, TSHR, TSHZ2, TSPAN18, TSPAN7, TSPAN8, TSPAN9, TTC39C, TTF2, TTLL7, TTN, TTYH3, TUBB, TUBB2A, TUBB2B, TUBB3, TUSC3, TVP23A, TWIST1, TWIST2, TXLNB, TXNRD1, UBA52, UBB, UGGT2, UNC13C, UNC45B, UNC5C, UNC5D, UNC79, UNC80, UQCRQ, USP16, USP28, USP54, USP6NL, UST, UTRN, UXS1, VASH2, VAT1L, VAV3, VCAN, VEGFD, VGLL4, VIM, VLDLR, VMP1, VPS13B, VRK2, WARS1, WASF2, WDHD1, WDR17, WDR20, WDR33, WEE1, WIPF1, WIPF3, WIPI1, WNK2, WNK3, WNT5A, WNT5B, WSCD1, WT1, WWC1, WWTR1, XBP1, XIRP2, XPOT, XYLT1, YPEL1, YPEL2, ZBTB17, ZBTB18, ZBTB20, ZBTB46, ZBTB7C, ZC2HC1B, ZC3HAV1, ZCCHC24, ZDHHC14, ZDHHC16, ZDHHC20, ZEB1, ZFP36, ZFP36L1, ZFPM2, ZFYVE28, ZGRF1, ZIC1, ZNF189, ZNF234, ZNF251, ZNF253, ZNF385B, ZNF385D, ZNF436, ZNF521, ZNF536, ZNF551, ZNF608, ZNF711, ZNF714, ZNF738, ZNRF1, ZSWIM4, ZSWIM5, ZSWIM6
